Paper: PMC11600297
Gene lists read by software from the paper's tables and supplementary files (Rummagene). Names were converted to human gene symbols, whatever the organism studied; row order is not kept.

Column: ADVS-11-2406428-s002.docx-2-Antibody_name
Genes (16): CDKN2A, FIS1, IL6, MFN1, MFN2, NANOG, POU5F1, SIRT1, SIRT2, SIRT3, SIRT4, SIRT5, SIRT6, SIRT7, SOX2, USP26
